Source: Rummagene, which extracts columns of genes from supplementary tables. Genes are given as human symbols even where the study used another organism, and not in the table's order.

Genes (5): DKK1 UCK2 MB QPCT SPARC
Column: sj-docx-1-cjk-10.1177_20543581251318442.docx-4-ON

Paper: PMC11829301
